Paper: PMC11867994
Gene lists read by software from the paper's tables and supplementary files (Rummagene). Names were converted to human gene symbols, whatever the organism studied; row order is not kept.

Column: 12672_2025_Article_1992.nxml-Table_2-Gene_Symbol
Genes (118): AARD, ABCA6, ABCA8, ABCA9, ABCB5, AGMO, AKAP6, ALDH3B2, ANGPT1, ANGPTL7, ARHGAP20, ART3, B3GALT1, B3GALT2, BIRC3, C1QTNF3, C5orf58, CADM1, CDH19, CDH2, CEP126, CFI, CHL1, CHRDL1, CLDN14, CMTM5, CNR1, CNTN4, CNTN6, COL19A1, COL20A1, DIPK1C, DMRTA1, DPYD, EDN3, ENPP4, EYA1, F5, FAM133A, FAM135B, FAM184A, FCGR2C, FGF2, FGL2, FLRT3, FREM1, FREM2, FSIP2, GAP43, GDNF, GFRA1, GPR143, GPR155, GRIA2, GRIA4, GRIK3, HAPLN1, HES2, HMGA2, IL33, ITGA10, ITGA4, ITIH5, ITIH6, KLHL14, KRTAP19-1, LGI4, LIFR, LOXL3, LOXL4, LPAR1, LRRCC1, LRRTM4, MAGEA1, MAGEA10, MAGEC1, MAGEC2, MAP2, MEOX2, MMP16, NEGR1, NELL1, NMRK2, OCA2, PAEP, PCDH9, PLCB4, PMEL, PPP1R1C, PPP1R9A, PPP2R2B, PTPRZ1, RBMS3, RFTN2, RNF175, SATB1, SCN9A, SCRG1, SEMA3A, SEMA3D, SEMA3E, SERPINA5, SFRP1, SLC6A17, SLC7A4, SORL1, ST8SIA5, STRA6, TMEM178B, TRIM63, TRIM9, TRPM1, TSPAN10, TYRP1, VGF, VIT, ZMAT1, ZNF334

Column: 12672_2025_Article_1992.nxml-Table_3-Gene
Genes (82): ADORA2A, BTLA, BTN2A1, BTN2A2, BTN3A1, BTNL3, BTNL9, CD160, CD200, CD200R1, CD209, CD226, CD244, CD27, CD274, CD276, CD28, CD40, CD40LG, CD44, CD47, CD48, CD70, CD80, CD86, CD96, CEACAM1, CTLA4, HAVCR2, HHLA2, HLA-A, HLA-B, HLA-C, HLA-DMA, HLA-DMB, HLA-DOA, HLA-DOB, HLA-DPA1, HLA-DPB1, HLA-DQA1, HLA-DQB1, HLA-DRA, HLA-DRB1, HLA-DRB5, HLA-E, HLA-F, HLA-G, ICOS, ICOSLG, IDO1, IDO2, KIR2DL1, KIR2DL3, KIR2DL4, KIR2DS4, KIR3DL1, KIR3DL2, KIR3DL3, LAG3, LAIR1, LGALS9, NRP1, PDCD1, PDCD1LG2, PVR, SIRPA, TDO2, TIGIT, TMIGD2, TNFRSF12A, TNFRSF14, TNFRSF18, TNFRSF25, TNFRSF4, TNFRSF8, TNFRSF9, TNFSF14, TNFSF15, TNFSF18, TNFSF4, TNFSF9, VTCN1
